Paper: PMC10173508
Gene lists read by software from the paper's tables and supplementary files (Rummagene). Names were converted to human gene symbols, whatever the organism studied; row order is not kept.

Column: 12890_2023_2445_MOESM10_ESM.xlsx-TableS2The_top_20_marker_genes-gene
Caption: epithelial cells (cell fractionation type) by fractionating tumor cells with already annotated cell types [**2**]  Additional file 10: Table S2. The top 20 marker genes of the single cell data of NSCLC
Genes (125): A2M, ACKR1, ACTA2, AGR2, AIF1, APOC1, APOE, AQP1, BANK1, BGN, C1QA, C1QB, C1QC, C1S, C7, CALD1, CAV1, CCL18, CCL3L3, CCL5, CD2, CD3D, CD3E, CD68, CD69, CD7, CD79A, CD79B, CD83, CD8A, CLDN4, CLDN5, CLEC14A, COL1A1, COL1A2, COL3A1, COL4A1, CPA3, CST7, CTSB, CTSG, CTSW, CXCL14, CXCL8, DCN, DERL3, ECSCR, EGFL7, ELF3, ENPP2, EPAS1, FBLN1, FCN3, FTL, G0S2, GATA2, GNG11, GZMA, GZMB, GZMH, GZMK, HPGD, HPGDS, IGFBP7, IL1B, IL32, IL33R, IL7R, JCHAIN, KIT, KLRB1, KRT18, KRT19, KRT7, KRT8, LCK, LTC4S, LUM, LYZ, MAOB, MARCO, MFAP4, MGP, MS4A1, MS4A2, MUC1, MZB1, NAPSA, NCOR2, NFKBIA, NKG7, PECAM1, PLVAP, PTGDS, RAMP2, RAMP3, RARRES2, RGS13, RHEX, S100A14, S100A8, S100A9, SCGB3A1, SCGB3A2, SFRP2, SFTPA1, SFTPA2, SFTPB, SFTPC, SLC18A2, SLC34A2, SLPI, SPARC, SPARCL1, SPP1, TAGLN, TNFRSF13C, TNFSF10, TPSAB1, TPSB2, TYROBP, VPREB3, VWA5A, VWF, WFDC2

Column: 12890_2023_Article_2445.nxml--gene
Caption: expression matrix of 226 patients was obtained by filtering out the samples from the GSE3**1**  The risk score genes of NSCLCEPHX4VTCN1SFTPBCCL20MELTFSPP1ADH1CCFBBMP5ADRB1KRT6APPP1R14DCECR2SLC6A8
Genes (14): ADH1C, ADRB1, BMP5, CCL20, CECR2, CFB, EPHX4, KRT6A, MELTF, PPP1R14D, SFTPB, SLC6A8, SPP1, VTCN1

Column: 12890_2023_2445_MOESM9_ESM.xlsx-TableS1The_COX_analysis_results-id
Caption: expression matrix of 226 patients was obtained by filtering out the samples from the GSE3**1**  Additional file 9: Table S1. The COX analysis results of 369 genes associated with NSCLC
Genes (369): ABCA6, ABCA8, ABI3BP, ACACB, ACADL, ACADSB, ACOXL, ADAM12, ADAMDEC1, ADAMTS1, ADAMTS12, ADAMTS8, ADAMTSL3, ADARB1, ADGRB3, ADGRD1, ADGRF5, ADH1B, ADH1C, ADRB1, AFF3, AGTR1, AHNAK2, AIM2, AK4, AKR1B10, ALKAL2, ANGPT1, ANGPTL1, ANK2, ANKRD29, ANLN, AOC3, ARHGAP6, ARL14, ART4, ASPA, ASPM, ATP13A4, ATP1A2, ATP8A1, AURKA, B3GALT2, BCHE, BIRC5, BMAL2, BMP2, BMP5, BRIP1, BTNL9, BUB1, BUB1B, C1QTNF7, C1orf116, C4BPA, C7, CA9, CACNA1D, CACNA2D2, CAPN3, CAVIN2, CCBE1, CCL20, CCN4, CCNA2, CCNB1, CCNB2, CCNE1, CCNE2, CD69, CDC20, CDC25C, CDC45, CDC6, CDCA2, CDCA3, CDCA5, CDCA8, CDH3, CDK1, CDKN3, CDO1, CEACAM8, CECR2, CENPA, CENPE, CENPF, CENPI, CENPK, CENPU, CEP55, CFAP70, CFB, CFD, CHEK1, CHI3L1, CHRDL1, CIT, CNKSR2, COL11A1, COL14A1, COL21A1, COL4A3, COL6A6, COXFA4L3, CP, CPA3, CST1, CT83, CTHRC1, CTSV, CXCL6, CXCL8, CYBRD1, CYP24A1, CYP4B1, CYP4X1, DEPDC1, DEPDC1B, DIO2, DLC1, DLGAP5, DNALI1, DPT, DSP, E2F8, ECT2, EGLN3, EPB41L5, EPHX4, EPYC, ESPL1, ESYT3, EZH2, FABP4, FAM111B, FAM13C, FAM184A, FAM81B, FANCI, FAP, FAT3, FAT4, FBLN5, FGB, FGFR4, FHL1, FHL2, FHL5, FILIP1, FMO2, FNDC1, FOXM1, FRAS1, FREM2, FRMD5, FYB2, GALNT14, GALNT6, GDF10, GFRA1, GHR, GINS1, GJB2, GPC3, GPM6A, GPM6B, GPR84, GPR87, GPRASP1, GPX8, GREM1, GRIA1, GUCY1A2, HGF, HJURP, HLF, HMCN1, HMGCLL1, HMMR, HSD17B6, HTR3A, ID4, IDO1, IGF2BP3, IGSF10, IL1R2, IL20RB, IL33, IL4I1, INMT, IQGAP3, ITGA11, ITGA9, ITGBL1, KANK3, KCNN4, KIF11, KIF14, KIF15, KIF18A, KIF18B, KIF20A, KIF23, KIF2C, KIF4A, KISS1R, KL, KNL1, KRT6A, LAMB3, LAMC2, LDB2, LEPR, LIMCH1, LOXL2, LRRC15, LRRC36, LRRK2, LSAMP, LYPD1, MAD2L1, MAL, MAMDC2, MAOA, MAOB, MCM4, MELK, MELTF, MEOX1, MEOX2, MFAP4, MICU3, MKI67, MMP1, MMP12, MMP13, MS4A2, MTARC2, MTFR2, MUC16, MYBL2, MYOCD, MYRIP, NAP1L2, NCAPG, NCAPH, NDC80, NEGR1, NEIL3, NEK2, NFASC, NFIA, NKD1, NOSTRIN, NPNT, NTNG1, NUF2, NUSAP1, OGN, OIP5, PAPPA, PBK, PCLAF, PDE8B, PDK4, PDZD2, PENK, PER1, PFKP, PGR, PID1, PKNOX2, PLA2G1B, PLAU, PLEKHH2, PLOD2, PLPP4, PLPPR1, PMAIP1, PPP1R14D, PRC1, PRDM16, PRELP, PREX2, PRG4, PRSS12, PRTG, PSAT1, PTCH1, PTGDS, PTHLH, PTPN13, PTPRH, PTTG1, QPCT, RAD51, RAD51AP1, RBMS3, RERG, RGCC, RGN, RGS13, RNF182, RNF183, ROBO2, RRAD, RRM2, SACK1A, SCARA5, SCN2B, SCN4B, SCN7A, SERPINB5, SETBP1, SFRP2, SFTPB, SHCBP1, SLC12A8, SLC26A9, SLC2A1, SLC2A5, SLC6A8, SLIT2, SLIT3, SMAD9, SMCO3, SORBS1, SPAG4, SPAG5, SPC25, SPP1, SRPX2, STEAP4, STYK1, SULF1, SUSD2, SVEP1, TAL1, TCF21, TCN1, TFAP2A, TK1, TMEM158, TMPRSS11E, TMPRSS4, TNFAIP6, TNFSF4, TOP2A, TPPP, TPX2, TRIM59, TRIP13, TRPM8, TSPAN7, TTK, TWIST1, TYMS, UBE2C, UBE2T, UHRF1, VEPH1, VTCN1, WDHD1, WIF1, ZBTB16, ZNF385B, ZNF682, ZWINT

Column: 12890_2023_2445_MOESM11_ESM.xlsx-drug_sensitivity_FRD-Gene
Caption: in the HL60 data, 14 genes were retained for analysis. In the second step, 6**3**  Additional file 11: Table S3. The correlation of 14 signature genes with drugs
Genes (14): ADH1C, ADRB1, BMP5, CCL20, CECR2, CFB, EPHX4, KRT6A, MTF1, PPP1R14D, SFTPB, SLC6A8, SPP1, VTCN1

Column: 12890_2023_2445_MOESM12_ESM.xlsx-Sheet1-Symbol; 12890_2023_2445_MOESM12_ESM.xlsx-Sheet2-Symbol
Caption: 0.18. Firstly, we got 206 targeted genes of these 20 active ingredients (Supplementary Table S**4**)  Additional file 12: Table S4. The 206 target genes of HMM active ingredients
Genes (204): ABCG2, ACACA, ACHE, ADH1B, ADH1C, ADRA1A, ADRA1B, ADRA1D, ADRA2C, ADRB1, ADRB2, AHR, AHSA1, AKR1B1, AKR1C3, AKT1, ALOX5, AOC3, AR, ATP5F1B, BAX, BCL2, BCL2L1, BIRC5, CALM1, CASP1, CASP3, CASP8, CASP9, CCL2, CCNA2, CCNB1, CCND1, CD40LG, CDK1, CDK2, CDKN1A, CDKN2A, CHEK1, CHEK2, CHRM1, CHRM2, CHRM3, CHRM4, CHRM5, CHRNA7, CHUK, CLDN4, COL1A1, COL3A1, CRP, CTSD, CXCL11, CXCL2, CXCL8, CYP1A1, CYP1A2, CYP1B1, CYP3A4, DCAF5, DIO1, DPP4, DRD1, DUOX2, E2F1, E2F2, EGF, EGFR, EIF6, ELK1, ERBB2, ERBB3, ESR1, ESR2, F10, F2, F7, FOS, GABRA1, GABRA2, GABRA3, GABRA5, GABRA6, GJA1, GRIA2, GSK3B, GSTM1, GSTM2, GSTP1, HAS2, HERC5, HIF1A, HK2, HMOX1, HSD3B1, HSD3B2, HSF1, HSP90AA1, HSPA5, HSPB1, HTR2A, HTR3A, ICAM1, IFNG, IGF2, IGFBP3, IKBKB, IL10, IL1A, IL1B, IL2, IL4, IL6, INSR, IRF1, JUN, KCNH2, KCNMA1, KDR, LACTB, LYZ, MAOB, MAPK1, MAPK14, MAPK8, MET, MGAM, MMP1, MMP2, MMP3, MMP9, MPO, MT-ND6, MYC, NCF1, NCOA1, NCOA2, NFE2L2, NKX3-1, NOS2, NOS3, NPEPPS, NQO1, NR1I2, NR1I3, ODC1, OLR1, OPRD1, OPRM1, PARP1, PCOLCE, PDE3A, PGR, PIK3CG, PIM1, PKIA, PLAT, PLAU, PON1, POR, PPARA, PPARD, PPARG, PPP3CA, PRKACA, PRKCA, PRKCB, PRSS1, PSMD3, PTEN, PTGER3, PTGS1, PTGS2, PTPN1, PYGM, RAF1, RASA1, RASSF1, RB1, RELA, RUNX1T1, RUNX2, RXRA, SCN5A, SELE, SERPINE1, SIRT1, SLC2A4, SLC6A2, SLC6A3, SLC6A4, SLPI, SOD1, SPP1, STAT1, SULT1E1, TGFB1, THBD, TNF, TOP1, TOP2A, TP53, VEGFA, XDH
